Paper: PMC5538547
Source: Rummagene, which extracts columns of genes from supplementary tables. Genes are given as human symbols even where the study used another organism, and not in the table's order.

Column: supp_gr.217331.116_Supplemental_Table_S3.xlsx-DNA_and_CCF-Table_3_Frequency_of_genetic_alterations_determined_from_single-cell_DNA_and_RNA_analysis
Caption: Supplemental Material
Genes (60): BLTP1, USP44, IGSF3, PRICKLE1, PPP1CC, OR2L13, SPOP, ARHGEF10, OGDHL, PCDH17, CUX2, DDX3X, SERPINB2, TRIL, CASS4, SF3B1, MYD88, PARPBP, PPP4R3A, IFNAR2, KLHL25, SVEP1, SGCG, EOMES, ZNF384, PHC3, F9, UBC, PLCL1, MYH1, CADPS2, IL12RB2, TP53, MTOR, PURG, TSPAN7, SLC25A45, CCDC18, ZDHHC3, LNPEP, DCLK1, LCP1, PAPOLA, URGCP, KCNJ6, MEGF10, DNA2, PRKCQ, ATM, TTN, PTPN11, CENPE, PTPRT, KDR, GPR87, WNK1, FMNL3, TRPM3, KCNJ5, TLN2

Column: supp_gr.217331.116_Supplemental_Table_S3.xlsx-RNA_and_CCF-Table_3_Frequency_of_genetic_alterations_determined_from_single-cell_DNA_and_RNA_analysis
Caption: Supplemental Material
Genes (17): SF3B1, ITPKB, MED27, BLTP1, PHC3, USP44, SPOP, MYD88, ZNF384, LNPEP, ATM, ZNF791, WNK1, LCP1, IFNAR2, ZDHHC3, PTPN11

Column: supp_gr.217331.116_Supplemental_Table_S6_.xlsx-Gene_expression_1-Table_6_Primer_sequences_for_Biomark_gene_expression_and_mutation_detection_assays
Caption: Supplemental Material
Genes (96): BCL11A, GZMA, TCF3, ADAR, CD38, MPO, CD19, ZFPM1, FCGR3A, RPL13A, IKZF1, STAT4, GAPDH, CD3G, SF3B1, NCAM1, CD27, EBF1, TRIB2, PGK1, YWHAZ, PAX5, CD5, DNTT, CTSB, ATP5MK, B2M, SDC1, PTPRC, SPI1, BMI1, ABLIM1, GATA3, VCAN, CTSW, CD3E, PASK, KLRB1, CD69, TOP2B, GFI1, SPOCK2, MME, LCK, MAPK1, RUNX1, CD34, THY1, CD2, GATA2, EVL, IRF8, TRAF5, GATA1, ZAP70, CD7, MYC, CD247, ATM, XBP1, ALDOA, KLF1, FUT4, IGLL1, DGKA, ITGAM, CDKN1A, HNF1A, MYD88, NLK, TP53, DFFA, ARAF, DDX3X, CD14, CD33, VPREB3, IL3RA, LEF1, ACTB, GYPA, POLR2A, ZMYM3, CD3D, PGGHG, KMT2A, LTB, FCMR, FBXW7, AQP3, ETV6, NOTCH1, LMO2, CTNNB1, CEBPA, RPLP0

Column: supp_gr.217331.116_Supplemental_Table_S6_.xlsx-Gene_expression_2-Table_6_Primer_sequences_for_Biomark_gene_expression_and_mutation_detection_assays
Caption: Supplemental Material
Genes (90): MAPRE2, FLOT1, HIVEP1, RUBCNL, NCOA6, ANKRD12, GSTP1, PSAP, CLIC1, SAR1B, EEF1A1, PAX5, SERPINB9, FIBP, TUBB, SLC35F2, PTPN2, B2M, TPI1, POU2AF1, LCP1, ADNP, CASP4, ATP5MC2, CEP57, ESD, MYL12B, SUGT1, GNL3, ACTB, TRIM13, CCT7, UCP2, DDX5, TAF1D, CCR7, RACK1, MEF2C, LYST, DIS3, SARAF, SP140, SELL, CORO1C, ATM, IFITM2, UBB, RIPOR2, LITAF, SERINC3, ROCK1, ADTRP, TMBIM6, TAPBP, HSD17B7, NSL1, DBI, UBC, NOP10, HSPA8, SESN3, H1-4, CCDC88A, ZC3H13, SRSF3, FAM111A, FCER2, BRD2, UBR5, PCF11, ECI2, ARPC2, HSP90AB1, PICALM, GSDME, CTSC, SPOPL, GMPS, BIRC3, ANKLE2, EXOC2, BCAP31, PA2G4, VPS36, NFYC, PSMC4, ARRDC3, TBPL1, SNX20, TP53

Column: supp_gr.217331.116_Supplemental_Table_S6_.xlsx-Mutation_detection_assay-Table_6_Primer_sequences_for_Biomark_gene_expression_and_mutation_detection_assays
Caption: Supplemental Material
Genes (28): HMGN4, BIRC6, COX10, RNMT, EML4, ABT1, PLEK, LCP1, FAM76B, KLHL14, PICALM, UBB, H1-2, CEP57, ZKSCAN8, NUP88, SEH1L, RABEP1, SERPINF1, PSMG2, CCDC90B, ELP2, WNK1, DGUOK, TRIM38, BIRC3, TVP23B, USP28
